Paper: PMC5589248
Source: Rummagene, which extracts columns of genes from supplementary tables. Genes are given as human symbols even where the study used another organism, and not in the table's order.

Column: pone.0184539.s003.docx-0-Name
Caption: 281 DEGs related to fecundity, 37 were upregulated and 241 were downregulated in LLG (**S1**)  List of upregulated DEGs related to fecundity in LLG.(DOCX)  Click here for additional data file
Genes (33): PLAT, PPP1R15A, EGR2, ZFAND2A, INHBA, DNAJB4, ALAS2, IVL, SH3TC2, HBB, PLAU, NFKBIZ, ATF3, MT-ND4L, COX6C, LIPG, CCL4, GSTA2, ZNF385D, DNAJB1, CCL2, CXCL8, PDPN, PDK4, SPRY2, PLAUR, ADAMTS1, CHI3L1, SCN2A, ADM, BTG2, XIRP1, CD86

Column: pone.0184539.s004.docx-0-Name
Caption: related to fecundity, 37 were upregulated and 241 were downregulated in LLG (S1 and **S2**)  List of downregulated DEGs related to fecundity in LLG.(DOCX)  Click here for additional data file
Genes (195): LTBP2, IL21R, ITIH4, CD24, SLC15A1, CDC50B, SLIT3, LOX, SH3GL2, RARRES1, MAMDC4, MAOB, ZFYVE21, MTTP, SLC16A3, OTC, ALDH1A2, APOA1, LRRC10B, LGALS2, IGSF23, COL7A1, FAM174B, PPP1R3D, A2ML1, PRAP1, ALDOB, BCAR1, TMEM229A, SLC39A5, APOB, VIL1, REG4, RPL10L, RBP2, S1PR5, HAL, CPS1, DAO, LRATD2, EIF2S3, DSG1, SLC12A2, MELTF, THBS2, CDH17, SLC45A3, MMP8, TOMM40, SYNM, ANKRD9, COL1A1, LCN15, H2AX, SLC13A2, AMBP, SLC5A1, FBP2, FABP2, TOR4A, F10, KRT4, TM4SF20, COL16A1, PCDH1, CCK, TNRC18, PPL, CYP2W1, CYP1A1, EVPL, ENDOD1, CHPF, IRF2BPL, COL4A2, COL18A1, ROS1, GJB1, TRIM3, CHRDL1, CNN1, KBTBD11, RBP4, CD209, TOMM70, ZFP36L2, NPC1L1, IGFBP1, FAM89A, GLDN, BCAS1, FAS, DDX3Y, CEBPA, TMEM160, ANTKMT, SLC75A1, DAGLA, KCNK5, CDHR5, KRT5, NUDCD1, ELN, VAT1L, RIPK4, EPS8L3, SLC5A12, SPOCK3, SLC38A10, DEGS2, PIM3, SMTNL2, SLC6A19, SCARF2, SDK1, ADAMTS8, HNF4A, MYO7B, UPK1A, AQP5, KRT15, COL1A2, SLC13A1, MUC4, GPR153, AMN, EMILIN1, PAPSS2, RTN4R, KRT13, PCK1, MME, GPER1, EIF1AX, JPH2, HHLA2, ANKH, SLC2A8, CITED4, PPP1R14A, KRT1, USH1C, ZNF503, HSPG2, ZFY, DES, C1QTNF4, CAVIN3, PDZK1, CRNN, ROBO1, CEBPB, CDHR2, MPV17L2, SLC45A4, IGFBP5, COL5A1, MARVELD1, FCN2, PRKG2, MEP1A, SGPP2, SIPA1, S100G, DACT3, MXRA5, CSPG4, FBLN5, UBALD2, SLC5A6, BCHE, RNF10, KRT20, TLNRD1, PECR, SCARA5, CAPN15, APOA4, COL3A1, KRT10, VNN1, SSH3, GPA33, LRATD1, CREB3L3, ACTG2, ENPEP, CEP170B, PLP1, KRT77, KRT14, CLCA4, CFI, IRX3, CHST3

Column: pone.0184539.s002.xlsx-CpG_SLG_LLG_dmr_annot-ReprTranName; pone.0184539.s002.xlsx-CpG_SLG_LLG_dmr_annot-GeneName
Caption: regions. In LLG, 5851 DMRs were discovered: 850 were hypermethylated and 5001 were hypomethylated (**S1 File**)  List of DMRs between SLG and LLG.(XLSX)  Click here for additional data file
Genes (1157): CRYBB2, KIRREL3, PAIP1, ASZ1, IGF1R, ACYP1, PRDM16, COG1, SRD5A1, WDR93, NCAPH2, FLNC, ROR2, CACNG1, IFT25, ECE1, C19orf18, SPOCK3, SLC47A2, MYO7A, MLXIP, FBXO21, MAGI1, FKBP5, EPHB4, CLN8, MEAK7, MYLIP, CTIF, KLF13, TSHZ2, ADAM19, ERP29, PKD1, TUBD1, NRXN2, TDRD9, EMC4, GRM6, GSDME, NUDCD3, RAPGEFL1, PLIN2, SIK2, CCBE1, SDK1, SNX31, MBOAT2, LGR6, EXD3, KCTD9, SLC45A4, GATAD2A, RNF121, ANKRD11, PTBP1, PDHB, MAP6, STK32C, GJC2, SYT11, NR3C1, PAX5, REEP4, ATE1, ESRRB, RETREG1, ACTL7B, PMEPA1, HNF1B, TMEM14A, HPSE, XPO4, GPLD1, HAO1, LRRC8B, LRRK2, ORAI3, ADORA3, NDP, RCC1, ANK1, ABCA7, JAZF1, FAM53B, LNPEP, SAMD3, KCNK1, ELP1, MED27, SLC25A31, TMEM79, SULT4A1, IGFBP4, SCARB2, ABHD15, NFASC, CRLF3, NR1H2, FOXN4, MINK1, ACSL6, EEIG2, HEXA, CHST1, PROM1, ABCC1, PLCG1, ALG6, C1orf21, MGRN1, ITM2C, FGF1, HSPBAP1, CLIP4, ZAN, SCAMP4, ACKR3, SLC43A2, RUNX1T1, CDKL5, TBCD, LRRC4, ADAMTS2, NANOS2, PRSS8, ELAVL1, DCTPP1, KL, POMT2, AIFM2, GSG1L, SLC12A7, SLC38A10, ESRRG, RGS7, RUSC1, H3-3B, CCDC88C, DIAPH1, DBNL, PLEKHG5, DTD1, ABHD2, C7, NDOR1, CCDC6, IQCE, CIB3, NMT2, BCL11A, TNS3, KANK4, RDH12, ATP6V0E1, PLEKHM1, OBSCN, C2orf72, TECTA, TRPM1, PRKX, AMOTL1, FTCD, GAB2, CIITA, CAPN5, GUSB, BAG1, TSPEAR, HES7, ARHGEF37, TSKS, ERG, GLP2R, MTM1, MMACHC, PDLIM5, OGFOD3, MT3, NRDE2, KARS1, SOCS2, FAM117A, RUNX2, HSF2BP, CNTROB, DLK1, HHAT, SCAF8, MFSD11, OC90, ENTPD7, NCKAP5L, CXCR3, PIK3R5, ADAMTS10, TMPRSS2, MSH3, TRPM3, CDKL4, CLEC11A, HMGCLL1, CDK5RAP3, FBRSL1, NPR2, DNMT3L, PLCB4, SLC29A3, ABL1, ALDH7A1, ANXA4, ANTXR2, SMNDC1, DPEP1, ABCC5, MLLT3, EFCAB6, ME3, CDS2, KIF1A, KCNN3, UNKL, KIAA0232, KCTD17, RASGRF2, B4GALT5, EPC1, VPS13D, COL4A2, CASZ1, SLC13A4, CPB2, MECP2, SRSF9, TXN2, SCNN1G, CPEB4, C10orf67, TMEM59, CACNG4, RASGRF1, ADPRHL1, PIP4K2A, ZNF827, ACSBG2, WIPI1, MICAL1, FBP1, MCF2, RAPGEF4, ERGIC1, RHOT1, PANX2, DENND4B, LMAN2, CFAP418, FAAH, GPC3, MRPL16, STK33, CHD3, SSU72, NALF1, EPS8L2, PTPRB, INTS8, CNGA4, CHAF1A, KCNK10, CAPN11, HSD17B3, ZNF180, SCUBE1, RCOR1, LDB2, MYO10, SCN1B, RAB7A, ASIC4, TBC1D16, ARFGEF2, SLC15A4, BTBD7, SIPA1L1, RAMP1, WDFY3, FAT4, VPS26C, OSBPL5, NTM, RAPGEF2, TCTN2, HERC3, GPR161, SLC1A7, ETNK2, CSF1R, MGMT, PTPRN2, PSMA2, DGLUCY, DLGAP2, ATXN7L2, ZNF618, CHKA, INPP5A, TUB, CD38, PKD2, ASRGL1, HDAC5, CBY2, JPH3, FAT1, RAB3GAP2, FBXO38, BCL7A, ANKS1A, COL4A1, INTS3, RPP25L, CD44, RGS18, NR0B1, STK32B, ADSL, P2RX4, CPN1, SHROOM2, DENND3, SHROOM3, NOSTRIN, STK25, CDH4, SCAF4, OSBPL10, ATP1B2, HMCN1, ZNF449, CADM4, ADGRG3, CIB4, ERN1, TMEM80, PAQR5, LINGO1, BCAS1, KLHL12, PAPPA2, AASDHPPT, SLFNL1, CD209, ARHGAP30, HMGA2, C19orf12, ADAM33, GLTP, CHADL, ARPP21, UCP3, EZR, CLCN1, SH3PXD2A, FBH1, CLCN6, IFI35, SCARA5, CCDC149, PFKL, PRKCA, BST1, CPNE5, LMO2, ANKH, PIK3R3, FGF9, MGAT4B, TGFBI, NOS1, PCDH12, RPS6KA2, TSPAN12, PPEF2, WSCD1, DNAI3, ZMYND12, PKD2L1, SLC37A1, TMEM248, BAIAP2, DCP2, CD99L2, SLC25A25, SMARCA2, B3GNT6, NDUFA10, ARFGAP3, ARSG, BCDIN3D, PPIL1, DMGDH, TRAPPC12, F10, ANKDD1B, CTDSPL, HIGD1B, ZBTB2, LAPTM5, DZIP1, VWC2, DHX8, SMOC2, SFRP2, ALPK2, DAAM2, PLA2G3, PPP6R3, PODN, FRMD8, SIM2, SP140, ENTPD8, SLC1A5, TANC2, POU5F1, KCNT1, SCLY, NR6A1, DPYSL2, CSMD2, SPTB, SRRM2, CLNS1A, PHF21B, ALKBH2, PPHLN1, GPR162, IL26, RPIA, NSD3, RADIL, PRR5L, LMO1, ZNF292, HTRA3, GAK, AMACR, SLC39A11, MS4A14, SPP1, ARHGAP26, COG7, EML2, SFT2D1, MIA3, RGS10, OCIAD1, NOS3, RAP1GAP2, PPP1R16B, SLC18B1, SARDH, AFDN, TEX29, CFAP43, EBF3, TRPM2, NUP214, LYZL6, NBEA, DCAKD, PARN, SLC22A8, IGSF21, CFAP57, PAFAH1B1, MAP1B, SPINK9, CHID1, PCSK2, ZDHHC15, ABLIM3, FKBP9, LAT2, TTLL8, PEX7, WDR6, GPX3, PRKAG2, METTL14, VNN2, SLC25A28, LRRC52, FZD5, LITAF, DICER1, KRTDAP, TSPAN4, ACSF3, ELF5, LIMCH1, AKR1B1, SIPA1L2, ESPL1, SLC6A19, PCID2, SOFU1, NDFIP2, TST, FAM193A, VIT, NELL2, GANC, ITPK1, CTU1, HLCS, LIG1, NHERF4, LRCH1, SLC12A9, PPME1, NT5M, GRPEL2, SND1, TENT5C, FDXR, AFAP1L1, IL4I1, TMEM144, ZFYVE1, ZMYM4, TSGA13, PALM, MPHOSPH8, TMEM182, PRRX2, MOV10L1, UAP1, LGALS4, COQ9, SYNGAP1, SEMA4A, TMCO6, RXRG, PRKN, TMED5, PCBP3, CDH2, PTTG1IP, EPS8L3, AK5, EPHA2, TUBGCP3, CPPED1, PRDM10, RFX1, ETV6, ICMT, LTBP1, TTC17, CYSTM1, USP46, SVOP, HAUS8, IRX4, ZBED8L, UMODL1, IFT140, IL15RA, PITPNM3, CHST11, SHTN1, NOL10, AVL9, CRX, OFD1, SIRAL2, SMIM5, MOK, IZUMO4, FAM174B, SV2B, SLC7A4, SYN3, CRB1, DHX32, FAH, GGA2, CHRNA6, ZNF282, RERE, OTOGL, CDK5, FGF6, FFAR4, PLCL1, DENND1B, NPEPPS, PCDHGB2, DENND2A, HTR2C, ADAMTS15, PNKP, CFB, CHURC1, UBE2QL1, NAPB, VASH1, MYO19, KCNIP4, TRIM3, KLHDC7A, MAT2B, LDLRAD3, ZNF154, KIF13B, MOB1A, PCYOX1, SPINDOC, ATG3, TACC1, NR5A2, PELI2, KCNQ4, KCNJ4, PPARD, RGS12, CNTN5, FRMD5, IGF2R, NLGN4X, CHRNB2, DOP1B, PAM, THBS2, NUDT14, TNKS2, HACL2, NUFIP1, DNAH1, ZFHX3, ZDHHC14, IL5RA, YKT6, OTOP1, NDUFV2, MPP3, ESD, PEBP4, PLXND1, STXBP1, PEX14, RAB20, ARPC2, ADAM12, PCDH1, PPIL2, EPHB2, VPS26A, XPO6, BRINP2, CDHR1, SNX24, CAMTA2, PLPP3, IGSF3, PLXNA2, KCND1, FASN, ABLIM2, AXIN1, ZDHHC7, HP1BP3, FAM114A1, PYGM, MYO1E, ACAT1, CCDC30, FGF23, SOAT1, THAP4, ZCCHC8, ABLIM1, WDR45B, COL5A1, PLEKHD1, PRKCQ, GTF3C5, AFF2, UBE2Z, RARA, TM7SF3, TGFBRAP1, SLCO3A1, CERS4, SEC63, AUP1, METAP2, BRF2, SCN8A, LRRC8A, SNED1, TAF6L, CCDC158, FLT3LG, FOXN3, COL13A1, RARB, CRELD2, CTSZ, KLHL4, CRYBB3, NME2, PKP3, CATSPERG, GRIK3, COL21A1, SLC19A1, DDB1, PUM2, CIAPIN1, LYN, RANBP17, KIAA1549L, GRAP2, TTBK1, PODXL2, LRFN3, WARS1, SRP68, PODXL, ABL2, CACNA2D1, GDI1, ADORA1, TACR2, DNAJC7, ALKBH8, EPM2A, KCTD20, PTPRT, PPA1, TET3, ABCA4, POLA2, TDRKH, HDLBP, DST, KIAA0513, KCNH7, HINT3, PLS3, TBC1D13, PIGL, FCRL5, CLIC6, CACNB1, RAI2, OSBPL1A, FA2H, IL1RAP, MVP, MICALL2, KNDC1, ZNF575, OCIAD2, MYO16, STARD10, BICC1, SYT15, LMAN1, ABCG1, GNAT1, KIAA1755, DDX59, ATP2B2, MRTFA, FAM20A, TNFRSF4, ZNF275, NCK2, TBC1D22A, JAKMIP3, DCDC2C, PLAGL1, PRKG2, SPATS2L, GSR, CKMT2, HERC5, PLPP1, TTC7A, MYO5B, SLCO5A1, OTUB2, FOXO1, SETX, CABLES1, CHMP4B, CFAP65, FHDC1, TRAM2, NELFB, GCNT2, PDE9A, STX4, KIF21B, EPB41L1, SLC6A3, ARL8B, SDK2, CRISP2, ETFDH, FNBP1, PLCE1, LTO1, DDX55, GATD1, CDH7, SLC35A2, CNTN3, ADD1, TMEM154, PUDP, PEPD, PACSIN2, COL6A3, INTS2, ANLN, CACNA1S, IGSF22, CNTFR, DNAH11, LTB4R, SEC14L1, EFCAB11, QTGAL, LRRC4B, SEMA5B, GMDS, ADARB2, LRRC27, SLC47A1, ADAMTS16, ZDHHC20, TCF7L1, CSGALNACT1, QSOX1, ARHGEF26, ABCD2, CLUH, TBC1D14, UBE2O, ZCCHC14, CNMD, KCNK13, FAT3, MAN2A2, DENND2B, WNT7B, DBH, SEMA4D, C1orf87, TAS1R3, TAF3, SLC35E2B, WBP2, SERPINB8, HTR4, CHLSN, C8G, GMPR2, HOMEZ, VIPR2, IL10, PTCH1, GAB3, AHI1, AOX1, PARP1, AGXT2, EEF2K, RNF213, RECK, LMBRD2, GYS2, NCOR1, GLRX5, HIP1R, PHRF1, HPD, FSCN2, MTERF4, RASA3, PABPC4, BAIAP2L1, PRKCZ, UBE4B, GLIS1, SLC6A13, WWC3, SLC9A4, CDKL3, CORO2B, MUC19, CPED1, MICAL3, ZNF608, TCF7L2, SLC7A1, HINT1, XRN2, MRPL18, ADAMTS13, PITPNM2, FGD2, HTR6, METTL27, CDC14A, SMAP1, TSPAN5, SLC9A1, PBLD, MAFK, LONRF3, USP36, MORC3, FAM180A, THEMIS, PPP2R5C, MRPL24, PIWIL4, SPAG6, VANGL2, SFSWAP, CHST14, SFMBT2, GRIP1, PTPRE, ALDH3A1, CFAP100, GABRA5, DPP6, PTGIS, CDK6, SYT2, FADS3, EGF, NYAP1, TMC5, COPS3, LARP4B, CAMSAP1, RHNO1, ABTB3, ATP2C1, MON1B, SYT9, OAZ2, CALN1, WNT7A, TBXAS1, PRDM15, SCUBE2, PAN3, MYLK4, ATP1A2, RNF32, EPHX1, BLVRA, CREB3L2, GFOD1, L3MBTL2, PKN2, CHST9, XPC, MAP4K4, ANKMY1, ETV4, AMN, SRBD1, PLXDC1, DUSP28, ANK2, ANKRD29, RP2, SPOCD1, PDE6A, ABCA13, M1AP, SLIT3, SAMD4A, CPAMD8, RALYL, PPP2R1A, MLC1, BMP5, RBFOX1, DTX1, CYP2D6, ANKRD55, AMZ1, FIBCD1, LCN9, CNR1, CNIH3, IL4, DNAH8, EPYC, CCNJL, SLC24A5, CCND2, GARIN3, GOLIM4, NSUN5, APBB2, HS3ST2, CHRNB1, TRPV2, ASB5, SRPK1, POMT1, CACNA1E, KCNK5, NMRK2, TSPAN18, GATA6, ENPP2, ATXN7L1, NAALAD2, CFAP74, C17orf75, SMAP2, CLN5, ABR, VAV2, SLC27A2, PLEKHH1, MRC2, PIANP, SYT7, DND1, PTGS1, ATP13A4, BAX, OXA1L, MAGEL2, DUSP15, DSCAM, DCBLD1, LATS1, TAF1A, ARHGEF11, SNX29, CDC14B, CLCN5, ADCY1, LPCAT1, ARMH3, ARAP3, KRT28, KIT, SLC1A3, OPRK1, CADPS2, SLC39A12, MATN3, RYR1, PLEKHA4, LPCAT2, EIF4E3, NF2, RGL2, FAM124A, GRIA4, FAM3A, RASSF5, SLC22A23, TRERF1, CBFA2T3, TMEM44, DAGLA, ITPKB, ZMYND8, PPP1R12B, PTPA, PTDSS1, LCA5, ASB18, WIPI2, TBL1X, ORAI1, CFTR, ATP5MC3, KIF17, LDLRAP1, TP53I3, FADS6, IL9R, CYP7A1, B3GALT5, PRPSAP1, TBC1D2, DENND11, THAP9, NSD2, GK2, ZRANB3, ELMO1, CTNND1, SLC12A8, SMYD3, LBP, HIF3A, CFD, GRK5, TNFRSF8, ZBED11, INTS4, BMP1, ZFHX4, MYBPC1, SYBU, C1D, CD33, GALNT16, MRM1, CLSTN3, DPYD, ZC3H3, PCP2, GTF3C4, PTPN13, BAHD1, GIPC2, RAPGEF1, KLF3, MRE11, SMAD9, PRDM4, SMAD6, UNC13C, CDC42BPB, RAB11FIP4, TMCC2, IDO1, SNX30, LRRC1, OLFML2A, RPS6KA1, SPTLC1, FOXK1, GCK, SORBS3, LMTK2, HS6ST2, UTP15
